Paper: PMC7884730
Gene lists read by software from the paper's tables and supplementary files (Rummagene). Names were converted to human gene symbols, whatever the organism studied; row order is not kept.

Column: 41525_2021_177_MOESM9_ESM.xlsx-Sheet1-Checkpoint_Molecule
Caption: between median.hERV and several checkpoint molecules including PD(L)1, CTLA4, TIM3, and LAG3 (Supplementary Data **8**)  Supplementary Data 8
Genes (5): CTLA4 HAVCR2 LAG3 VSIR CD274
